Paper: PMC5036841
Source: Rummagene, which extracts columns of genes from supplementary tables. Genes are given as human symbols even where the study used another organism, and not in the table's order.

Column: pone.0163155.s001.xls-Hoja1-Unnamed_3
Caption: differentially expressed coding transcripts and 261 non-coding transcripts (B value >0) (Fig 1A and **S1 Table**)  Differentially expressed coding transcripts from microarray data.(XLS)  Click here for additional data file
Genes (1105): AATF ABCA5 ABCC5 ABL2 ABRAXAS1 ABTB2 ACER3 ACOT6 ACOT7 ACRBP ACSBG1 ACTA1 ACY1 ADAMTS18 ADAMTS2 ADAMTS6 ADAMTSL2 ADAP2 ADARB1 ADCY1 ADD3 ADGRA3 ADM ADORA1 ADRM1 AEN AFAP1 AFAP1L1 AFF3 AFG1L AFTPH AGPS AGT AHDC1 AHSG AIF1L AIMP2 AK1 AKAP12 AKAP19 AKNAD1 ALCAM ALDH7A1 AMIGO2 AMOT ANGPT1 ANKHD1 ANKS6 ANOS1 AOC3 AP1S2 APLP1 APMAP ARHGAP12 ARHGAP17 ARHGAP20 ARHGAP26 ARHGAP4 ARHGAP44 ARHGEF10 ARHGEF10L ARHGEF4 ARHGEF6 ARID3A ARIH2 ARL13B ARL2 ARL2BP ARSG ART3 ASNS ASPHD2 ASXL3 ATF3 ATP2A2 ATP2B2 ATP2B4 ATP7B ATP8A1 ATP8B1 ATRIP AVPI1 B3GALT1 BAIAP2 BBOX1 BCAT2 BCOR BEST1 BET1 BEX2 BFSP1 BGLAP BICD1 BICDL1 BIK BLOC1S2 BLVRB BMERB1 BMF BMX BRAP BRD3 BRD4 BRD7 BRINP3 BTBD8 BTD BTRC BUD31 C10orf88 C12orf75 C19orf47 C1QL1 C1QTNF3 C1QTNF9 C1orf162 C1orf21 C1orf226 C1orf50 C20orf141 C2orf69 C2orf72 C3orf70 CA2 CABP7 CABYR CALCOCO1 CALCRL CAPN1 CAPN5 CAPRIN1 CAPS CARD19 CARD9 CARMIL1 CARS1 CASS4 CBFA2T3 CBLB CCDC148 CCDC174 CCDC197 CCDC30 CCDC34 CCDC50 CCDC87 CCDC88B CCDC89 CCDC9B CCL26 CCNL1 CCSER2 CD200 CD2AP CD82 CDC42BPB CDK16 CDK20 CDKL3 CDKN1A CDKN2AIP CDS1 CDT1 CEACAM1 CEBPG CEMIP CEND1 CEP43 CEP85L CEP95 CES1 CFAP144 CFAP184 CFAP206 CFAP263 CFAP276 CFAP300 CFAP53 CFAP91 CFLAR CFP CFTR CHAC1 CHADL CHD2 CHD7 CHEK1 CHIA CHIC2 CHIT1 CHRM1 CHRNE CHST2 CIBAR2 CIDEC CIMIP6 CLASP2 CLBA1 CLCF1 CLEC3B CLHC1 CLYBL CMTM5 CMTM8 CNKSR1 CNNM3 CNOT3 CNOT4 CNOT6L COL20A1 COL22A1 COL28A1 COL2A1 COL8A1 COL9A2 COPZ2 COQ6 CORO1A COX8C CPLANE2 CPNE2 CPNE9 CPO CPT1B CRABP2 CRB1 CREB3L2 CREBRF CRIP1 CRISPLD1 CRTC1 CRYBB2 CRYGA CRYL1 CSPG4 CSPG5 CSTA CTDSPL CTH CTSA CTSF CTSO CTTNBP2 CUL3 CWC25 CXXC5 CYB5B CYB5R2 CYBRD1 CYC1 CYP26A1 CYP2E1 CYP4F2 CYSRT1 CYSTM1 D2HGDH DAAM1 DARS1 DBT DCBLD2 DCN DDIT3 DDX3Y DENND2D DENND6B DGUOK DHCR24 DHDH DIPK1C DIXDC1 DKK3 DLG2 DLL3 DLX2 DMBT1 DMGDH DMRT1 DMTN DNAAF19 DNAH10 DNAH7 DNAI1 DNAI4 DNAJB2 DNAJC24 DNMBP DOCK10 DOK1 DPYD DPYSL2 DQX1 DRC3 DTX1 DTX4 DUSP12 DUSP26 DUSP4 E2F8 EBF4 ECM2 EEFSEC EFCAB6 EFR3A EGR3 EHD1 EHD3 EID2 EIF2AK4 EIF2S2 EIF4EBP2 ELL2 ELMO1 EMC9 EMILIN3 EMP2 ENKD1 ENPP4 ENTPD4 ENTREP2 EPB41L1 EPB41L4A EPC1 EPHB2 EPN2 ERBB3 ERICH3 ERLIN2 ERMP1 ERV3-1 ESRRB ETV4 ETV7 EXOSC9 EYA2 F11R F3 FAAH2 FAH FAM120AOS FAM161A FAM169A FAM181A FAM209A FAM209B FAM20C FAM76A FAM90A1 FAM90A10 FANCL FANK1 FAP FBLIM1 FBLN1 FBLN5 FBXO6 FGD4 FIBIN FILIP1 FLCN FLRT1 FLYWCH1 FMNL3 FNDC3B FOSL1 FOXG1 FOXO4 FRMPD1 FRY FSTL1 FUCA1 FUT4 FXN FXYD7 FYCO1 FZD4 FZD8 GABRB1 GAD1 GADD45A GADD45B GADD45G GALK2 GALNT14 GALNT5 GALNT7 GALR1 GAP43 GAREM1 GAS1 GASK1A GATA2 GATM GDF15 GFRA2 GHR GLB1 GLT8D2 GM2A GNAO1 GNPTAB GNS GOLGA6L6 GOLIM4 GORAB GOT1 GPATCH2L GPC4 GPC6 GPM6A GPNMB GPR137C GPR15LG GPT2 GRB10 GRIA3 GRIK1 GRIN2A GRIN2C GRK5 GRPEL2 GRWD1 GSE1 GUCA1B GXYLT2 H2AC1 H2AC6 H2BC18 H4C13 H4C4 HAUS2 HBEGF HCFC2 HDAC5 HDC HEG1 HELQ HERPUD1 HES5 HEY1 HGD HGSNAT HHAT HHIP HIBCH HIF1A HIRIP3 HLA-DMA HMBOX1 HMGXB3 HMOX1 HNF4G HNMT HOMER1 HOMER3 HOXA7 HPX HR HRK HROB HS1BP3 HSF2BP HSPA5 HSPA9 HTR1D HYAL1 IDH3A IER3IP1 IGDCC3 IGFBP3 IGFBP5 IGSF21 IGSF8 IKBIP IKZF2 IL34 ILKAP IMPA2 INHBA INHBE INPP4B IPO9 IQCC IQSEC2 IQUB IRAG1 IRS1 ITGA10 ITGAM ITGB4 ITIH6 ITLN2 ITM2B ITM2C ITPKC ITPR2 JADE1 JDP2 JUP KANK1 KCND3 KCNG1 KCNH7 KCNIP3 KCNJ2 KCNK3 KCNK6 KCTD11 KCTD12 KCTD14 KCTD20 KIAA1549L KIF25 KITLG KLF10 KLF6 KLF9 KLKB1 KLLN KLRG1 KRTAP1-3 KRTAP21-1 KRTAP6-3 LACTB2 LAMB3 LAMP2 LAMP5 LARP6 LEAP2 LEMD1 LEPROTL1 LETM2 LGALS4 LGALS8 LHPP LIF LIMK2 LKAAEAR1 LMNA LMO1 LMO4 LNX1 LONP1 LPAR4 LPL LRP4 LRP5 LRR1 LRRC17 LRRC66 LRRC75B LRRTM2 LSM6 LTA LTB4R LUM LURAP1L LY96 LZTS1 MACIR MAFB MAFF MAK MAN2A1 MAOB MAP2K1 MAP3K14 MAP6 MAPK8IP2 MAPT MARCHF7 MARVELD2 MATN1 MBOAT1 MCEE MCF2L MDGA1 MECP2 MED10 MED30 MEGF10 MEIG1 METTL22 MFSD11 MGST1 MGST2 MINDY4 MIOS MIPEP MITD1 MITF MLLT11 MMEL1 MMP15 MNT MNX1 MOB3B MORN3 MREG MROH8 MT1A MT1H MTAP MTCL3 MTCP1 MTLN MTMR9 MTO1 MTR MTURN MXD4 MXI1 MYCN MYO1A MYO5C MYOF N4BP1 N4BP2L2 NAA38 NAGPA NAPEPLD NAV1 NAV2 NCAM2 NCAN NCAPH2 NCK2 NCMAP NDFIP1 NDN NDUFAF5 NEB NEDD9 NEK4 NETO2 NEU4 NFKB1 NFKB2 NFKBIB NFKBIE NFX1 NHS NKAIN1 NKAIN3 NKD1 NLGN3 NMRK1 NOCT NOTCH4 NPHP1 NPPA NPTX1 NR1D2 NR2F1 NRP2 NRXN2 NT5DC3 NTMT1 NTRK3 NUDT14 NUDT17 NUDT9 NUPR1 NXPH1 NYNRIN ODAD4 OFD1 OGDHL OGFOD2 OPN3 OR2B6 ORC1 ORC5 OSBP2 OSCP1 OSGIN1 OTP OTULINL OTX2 OVGP1 P2RX7 P3H2 P3H4 PACS2 PALM3 PANK1 PAPSS1 PAQR8 PATL1 PBXIP1 PCDH15 PCDH19 PCGF5 PCK2 PCM1 PCSK5 PCYOX1 PDE4D PDE6G PDIA5 PDK4 PDLIM1 PDLIM5 PDPN PDRG1 PDZD2 PEBP4 PEG10 PER1 PER3 PGPEP1 PHETA1 PHEX PHYH PIDD1 PIERCE1 PIGZ PIP4K2A PIPOX PLAAT1 PLAAT3 PLAC8L1 PLAU PLCE1 PLEKHA1 PLEKHB2 PLEKHG5 PLEKHH2 PLIN5 PLK2 PLK3 PLP1 PLPP3 PMEPA1 PMP2 PNLIPRP2 PNPLA6 POC5 PODXL2 POGLUT2 POLR2F POMGNT2 POMT2 POU3F1 POU3F2 PPARA PPFIBP2 PPM1D PPP1R14A PPP1R14C PPP1R15A PPP1R1B PPP1R9A PRAG1 PRDM1 PRDM12 PRH2 PRIMA1 PRKCA PRKCZ PRKD1 PRNP PRPF3 PRPF38B PRR14 PRR5L PRRT4 PRSS23 PRSS27 PRUNE2 PSD4 PSMC3IP PTGER3 PTPRD PTPRH PTPRO PTX3 QPCT QSOX1 R3HDM2 RAB11FIP4 RAB15 RAB27B RAB36 RAB39B RAB3IL1 RAB3IP RAB40B RAD18 RAD51C RAD52 RALGPS1 RAP1B RAPGEF3 RAPGEF4 RASA4 RASEF RASGRP1 RBBP4 RBL1 RBMS3 RECK REEP1 REEP3 REEP6 RELB RELL1 RFC2 RGCC RHOJ RHOQ RIBC1 RIC8B RIIAD1 RIMKLB RIPK2 RIPOR2 RLBP1 RNASET2 RND1 RNF115 RNF144A RNF208 RNF38 RNF8 RPL28 RPP38 RPS6KA2 RRP8 RSPH10B RSRC2 RTL9 RTTN RUFY3 RUNX1T1 S100A11 S1PR2 S1PR3 SAMD15 SAT2 SAXO2 SBDS SBSN SCG2 SCG3 SCGB1D2 SCN2A SCPEP1 SCUBE2 SEC14L1 SEC31B SELENOP SEMA5A SEMA5B SESN1 SESN2 SH3GL2 SHC1 SHISA4 SHMT2 SHROOM3 SIRPA SIRT6 SIX6 SLA SLC12A6 SLC12A9 SLC17A5 SLC18A1 SLC1A1 SLC1A5 SLC24A3 SLC25A25 SLC26A2 SLC26A6 SLC2A10 SLC35B2 SLC35E3 SLC35F1 SLC35F2 SLC38A3 SLC3A2 SLC44A1 SLC4A3 SLC4A8 SLC6A12 SLC6A13 SLC7A11 SLC7A5 SLC7A6OS SLITRK1 SMARCD2 SMC1A SMCO4 SMG6 SMPD1 SNAI2 SNCAIP SNRNP48 SOBP SOCS2 SORBS1 SOWAHC SOX2 SOX21 SP9 SPARC SPATA20 SPATA4 SPDYA SPEF1 SPMIP6 SPP1 SPRTN SPRY4 SPRYD3 SPSB1 SRGAP3 SRSF2 SSR1 ST7 ST7L ST8SIA1 STARD13 STARD8 STC2 STK16 STK32A STRN3 STX3 STX4 SULF2 SUMF1 SUMF2 SUN1 SUPV3L1 SUSD2 SYNGR1 SYNM SYT3 SYT4 TACC2 TANC1 TARDBP TARS1 TBC1D22B TBC1D8 TBCE TBX2 TCF7L1 TCIM TCN2 TENM2 TEX10 TFDP2 TFRC TG TGDS TGOLN2 THAP10 THSD1 THUMPD2 TICAM2 TIGD1 TIGD3 TIMM44 TIMP2 TINCR TLR4 TM4SF1 TMC6 TMCC3 TMEM120B TMEM121 TMEM134 TMEM163 TMEM167B TMEM178A TMEM196 TMEM204 TMEM229B TMEM231 TMEM234 TMEM268 TMEM47 TMEM51 TMEM63A TMEM79 TMPPE TMTC4 TNFAIP1 TNFRSF11B TNFRSF21 TNK2 TNN TNNC2 TNPO3 TNRC18 TNS2 TP53I3 TPBG TRA2B TRAF3IP2 TRAF6 TRAK2 TRAPPC6A TRDMT1 TREX1 TRIB3 TRIL TRIM4 TRIM67 TRIT1 TRNP1 TRPM3 TRPS1 TSC22D3 TSPAN10 TSPAN7 TTC12 TTC21A TTC3 TUBE1 TUFT1 TXNL4B UAP1L1 UBE2J2 UBE2Z UBN2 UFD1 ULBP1 UQCC4 USP15 USP36 USP53 UTP23 UTP6 VAPB VASH1 VGLL3 VMO1 VPS36 VRK1 VSIG10 VSTM2A VSX1 VWA1 VWCE VXN WASF2 WBP4 WDR47 WDR83 WDSUB1 WFIKKN2 WHAMM WRAP53 WSB1 XBP1 XPA XYLT1 YARS1 YPEL1 YY1AP1 ZBED1 ZBTB17 ZBTB2 ZBTB25 ZBTB47 ZBTB48 ZCCHC24 ZCCHC8 ZDHHC3 ZFYVE28 ZGLP1 ZMYM5 ZMYND10 ZMYND15 ZNF106 ZNF114 ZNF117 ZNF134 ZNF20 ZNF383 ZNF404 ZNF419 ZNF436 ZNF44 ZNF441 ZNF442 ZNF48 ZNF501 ZNF534 ZNF536 ZNF584 ZNF597 ZNF625 ZNF641 ZNF652 ZNF671 ZNF699 ZNF713 ZNF773 ZNF79 ZNF844 ZNRF2
